Paper: PMC8495272
Source: Rummagene, which extracts columns of genes from supplementary tables. Genes are given as human symbols even where the study used another organism, and not in the table's order.

Column: CAM4-10-6823-s006.docx-3-Gene_Symbol; CAM4-10-6823-s008.docx-0-Gene_Symbol
Caption: Supplementary Material  Click here for additional data file
Genes (34): CST1, SLC2A3, KRT18, PLEC, PRF1, PPL, PLOD3, CSF2, LIF, MDK, CTDSPL, FKBP4, TGM2, EPS8L2, KRT13, TNFRSF6B, SLC7A5, COPS6, PLP2, ACTN4, PSAT1, SLC1A5, ITGB4, KRT5, ANO1, ITGB5, WNT5A, MIA, LAMA5, FGF19, INHBB, DHRS2, ALDH1A3, CST4
